Paper: PMC9554745
Gene lists read by software from the paper's tables and supplementary files (Rummagene). Names were converted to human gene symbols, whatever the organism studied; row order is not kept.

Column: Table1.DOCX-0-Id; Table3.XLSX-part-4_14-CRs-id
Caption: Click here for additional data file
Genes (14): HNRNPA1, TRIM24, CBX7, CBX6, NAP1L1, LBR, SGF29, ZNF541, IDH1, HMG20B, USP49, RCC1, RYBP, PCGF2

Column: Table5.XLSX-Directory_index-Unnamed_1
Caption: Click here for additional data file
Genes (6): RCC1, IDH1, USP49, HMG20B, TRIM24, LBR

Column: Table3.XLSX-part-1_149_DE-CRs-Unnamed_0
Caption: Click here for additional data file
Genes (149): PPP4C, JADE3, CHD5, RIT1, SMYD1, APOBEC3B, MAPKAPK3, ATAD2B, CHD9, GATAD2A, PRDM2, PRKCB, PRMT8, CHAF1B, ACTL6B, SGF29, PHF21B, ATAD2, TFDP1, MOV10, NPM2, PRDM5, ZNF217, PARP4, PATZ1, RUVBL1, CBX8, ACTL6A, MBD6, PCGF2, NAP1L2, MBTD1, RCOR2, KDM5A, TTK, TAF1L, DBF4, PRKCD, IGFBP7, ANP32B, RCC1, HMGN1, MST1, SMYD2, ERCC6L, CDK1, ATF7IP, USP3, SP110, TET2, CTBP2, SCML2, NPM1, HNRNPA1, UHRF1, PHC1, CBX7, ELP4, NAP1L1, CBX2, TSPYL4, KDM3A, PCNA, APBB1, PRKAA2, TDRD5, BRCA1, PWWP2B, BACC1, BUB1, CDYL2, TSPYL2, RAG2, ACTR3B, ORC1, PRMT3, PRDM8, IDH1, PKN1, DTX3L, RPS6KA4, DOT1L, ASCL1, LMNB1, PDP1, PRR14, ZNF516, AURKA, PARP3, TOP2A, HELLS, SUV39H2, SMARCC1, CHD7, FBL, CHD4, CLNS1A, RYBP, APOBEC3C, TSPYL5, CBX3, HDAC11, TET1, YWHAZ, GADD45G, LBR, EZH2, HMG20B, PRDM12, CDK2, ARRB1, ZNF711, PBK, BANF1, ASF1B, TSPYL1, CBX6, ZHX2, TDRD9, UBE2E1, ZNF541, PHF19, STK31, BRCA2, BRWD3, CDYL, USP49, HMGN5, HMGB2, TSPYL6, TRIM24, EYA1, TP53, CECR2, ATXN7L3, NCOA7, BARD1, PYGO1, NAP1L5, BAZ1A, NPAS2, HJURP, RAD51, AURKB, CHEK1, ING3, RMI1, SETD5, PHF6

Column: Table3.XLSX-part-2_51-CRs-id
Caption: Click here for additional data file
Genes (51): HDAC11, ING3, CBX3, PRDM12, SGF29, RMI1, JADE3, TSPYL6, CBX6, SMYD2, CECR2, TFDP1, RCC1, USP49, TRIM24, CBX7, IGFBP7, STK31, PPP4C, SMYD1, RYBP, ZNF541, IDH1, GADD45G, TSPYL2, PRKCD, HNRNPA1, EYA1, TET1, PWWP2B, NAP1L2, ZHX2, LBR, PKN1, TP53, HMG20B, RUVBL1, KDM5A, ACTR3B, MST1, NAP1L1, ZNF711, ZNF516, BAZ1A, BACC1, PCGF2, TSPYL1, ARRB1, USP3, PRDM5, GATAD2A

Column: Table3.XLSX-part-3_top_20-id
Caption: Click here for additional data file
Genes (20): IGFBP7, CBX3, NAP1L1, HNRNPA1, LBR, IDH1, MST1, PPP4C, USP49, CBX7, SGF29, ZNF541, RCC1, PCGF2, PRDM5, NAP1L2, RYBP, HMG20B, TRIM24, CBX6
